Gene lists read by software from the paper's tables and supplementary files (Rummagene). Names were converted to human gene symbols, whatever the organism studied; row order is not kept.

Genes (366): PRDX2, AHSG, ICAM1, LYVE1, CAMP, THBS4, NCAM1, MMP9, S100A9, COL6A1, PHGDH, KRT7, AZU1, DCXR, HSP90AB1, ANP32A, PF4, CPN1, KRT17, CCT2, GPLD1, COL11A2, IGFALS, KRT6A, DEFA1, CAT, S100A11, KRT18, EEF2, SHBG, CP, CDH13, ANXA2, LRG1, PGAM1, VCAM1, PTBP1, IGFBP2, KRT1, HBA1, FGA, C2, LCAT, EIF2S1, VSIG4, PPIA, FCGBP, TREML1, C8A, F12, A1BG, C7, TIMP1, EEF1A1, RPL31, LAMP2, CASP8, RPL18, CALML5, CNDP1, PLTP, EPRS1, PKM, C4A, SERPINA1, BCHE, LCN2, FUCA2, H2AC4, UBB, S100A8, FLNA, HPX, FAH, RPL12, FLT4, H4C1, HSPA1A, APOF, VWF, KRT5, TUBB, CD55, PON1, IDH1, HSPB1, GPI, FGB, AMBP, PRDX1, RPS3A, CPB2, SERPINA4, CTSD, ADAMTSL2, APOC3, ECM1, CFI, FLNB, PGLYRP2, BANF1, ORM1, HNRNPK, SRGN, SAA2, GAPDH, FLG, RBP4, PROCR, PKP1, C4B, LDHB, SERPINA7, SERPINA3, PROS1, ATP5F1A, ABI3BP, LPA, KRT16, TNXB, TGFBI, NID1, CLEC3B, PLEK, ITIH2, ITIH1, SERPINC1, LDHA, DPP4, PZP, A2M, RPS19, CRP, AFP, ELANE, PLA2G7, TFRC, CD44, C9, NUCLEOLIN, HABP2, FABP1, KRT8, REG3A, CPS1, SAA4, KNG1, H6PD, C1R, APOC1, HYOU1, SERPINF2, C5, FCGR3A, C8B, CORO1A, IGLL1, HP, KRT2, PPBP, NPM1, APOA2, LGALS3BP, COMP, P4HB, CFL1, CFHR3, HNRNPU, ADAMTS13, C1QA, SHMT2, HBB, APCS, PROC, SELENOP, GC, PRG4, SERPINA5, PROZ, VTN, RPLP1, PIGR, APOA1, XRCC6, PEPD, MASP2, F13B, UBE2L3, RPL17, CRISP3, PLG, L1TD1, C1QB, CFH, MPO, C4BPA, APOM, IGFBP4, GSN, LMAN2, TF, LOC102724971, UBA1, FETUB, F10, APOA4, HLA-A, RAB1A, PGK1, TTR, APOB, KRT9, ASL, FGG, MSN, LUM, PSMA2, ENO1, ADH4, SOD3, C1S, PSMB5, CETP, CA1, SELL, MST1, SERPINA10, CPN2, TAGLN2, FN1, LTF, CCDC146, ACTB, YBX3, TXN, TPI1, DSC2, PA2G4, H2BC12, SPP2, BTD, C6, CDH5, RPS2, APOD, RACK1, AZGP1, VIM, APOL1, ADARB1, MAN1A1, CFHR2, HRG, FUS, CFD, MEP1A, ITIH3, CHL1, GSTP1, HBG1, SLC25A4, RECK, JUP, HPR, RPL9, HSPD1, BCAM, CDH1, GP1BA, SERPINA6, CFHR1, THBS1, RRM1, MBL2, SOD2, F5, KLKB1, GPT, CFP, LCP1, PRDX5, CACNA1H, VASN, AGT, KRT14, SELENBP1, APOH, CD5L, LBP, C8G, HSPA5, ROBO1, HBD, MGP, SPARC, F9, BST1, C4BPB, LYZ, GPX3, MUC5B, RNF103, AFM, TMEM198, CLU, HGFAC, KRT86, CFHR5, B2M, ADGRG6, ITIH4, IL1RAP, CFB, SERPIND1, RPS7, LAMB1, ALDOB, ALDOA, CD14, GSR, ACTN4, F2, APOE, HNRNPA1, HSPA8, ADIPOQ, IGFBP3, HSPG2, PLXDC2, IGF2, FCGR2A, PI16, ALB, APOC2, C1RL, CD163, CHI3L1, DBH, HRNR, KRT10, PFN1, F11, SERPINF1, C1QC, MCAM, GP5, ATP5F1B, QSOX1, ORM2, SAA1, MASP1, APOC4, FCN3, RPS23, EFEMP1, FBLN1, JCHAIN, SERPING1, C3, PCOLCE, ATRN, F13A1, PCYOX1, ANPEP, HSP90B1, TUBA1B
Column: 41467_2023_44255_MOESM6_ESM.xlsx-Sheet1-Unnamed_1
Caption: hybrid spectral library consisting of 128 fractions of pooled serum samples from DDA and **3**  Supplementary Data 3

Genes (34): F13A1, TF, MBL2, LBP, AFP, CTSD, CFHR3, CHL1, CASP8, QSOX1, GSR, CDH5, RECK, KRT86, CDH13, VCAM1, HABP2, ADGRG6, DEFA1, CD163, COL11A2, SPARC, SERPINA10, PLXDC2, PLA2G7, SHBG, CETP, GSN, MASP1, VASN, CFHR1, CFP, CAMP, HYOU1
Column: 41467_2023_44255_MOESM15_ESM.xlsx-Fig_4a-Unnamed_1; 41467_2023_44255_MOESM15_ESM.xlsx-Fig_4b-Unnamed_1; 41467_2023_44255_MOESM7_ESM.xlsx-Sheet1-Supplementary_Data_4_List_of_HCC-related_DEPs_in_serum_proteomics
Caption: contribution to the total protein intensity is indicated. Source data are provided as a **Source Data**  Source Data

Genes (18): AFP, MASP1, CAMP, SPARC, COL11A2, RECK, CD163, CFHR3, CDH5, HABP2, CDH13, MBL2, LBP, GSN, CFP, CFHR1, CASP8, CETP
Column: 41467_2023_44255_MOESM15_ESM.xlsx-Fig_4d-Unnamed_1
Caption: contribution to the total protein intensity is indicated. Source data are provided as a **Source Data**  Source Data

Genes (18): COL11A2, CFHR3, TF, SHBG, PLA2G7, CTSD, VCAM1, CASP8, MBL2, LBP, MASP1, F13A1, SPARC, GSN, CFP, CDH5, SERPINA10, DEFA1B
Column: 41467_2023_44255_MOESM15_ESM.xlsx-Fig_4d-Unnamed_2
Caption: contribution to the total protein intensity is indicated. Source data are provided as a **Source Data**  Source Data

Genes (15): MASP1, VCAM1, LBP, CDH13, COL11A2, CAMP, KRT86, HABP2, PLXDC2, MBL2, ADGRG6, CETP, CASP8, CD163, CFHR1
Column: 41467_2023_44255_MOESM15_ESM.xlsx-Fig_5a-Unnamed_1
Caption: contribution to the total protein intensity is indicated. Source data are provided as a **Source Data**  Source Data

Genes (77): APOC1, F11, CCDC146, APCS, CFHR5, FCN3, SERPINC1, SERPINA7, MMP9, SERPINA3, HYOU1, F9, RBP4, C4BPB, CFI, CLU, KNG1, GC, ORM1, BCHE, AGT, UBB, C8A, AFP, PCYOX1, COL11A2, MUC5B, PF4, APOB, ADGRG6, C9, C4A, SERPIND1, SERPINA4, C4B, AMBP, GSR, LRG1, ITIH1, APOA2, LBP, CTSD, KRT17, PLEK, CDH13, APOC3, HP, CPN1, VASN, IGFALS, HPR, CHL1, IL1RAP, PLG, PPBP, F13A1, SERPINF2, FABP1, LYZ, HPX, CDH5, ITIH4, MASP1, APOH, PROS1, AZGP1, SERPINA10, KRT86, APOC2, LCN2, IGFBP3, GPLD1, ORM2, FETUB, SPARC, SHBG, PCOLCE
Column: 41467_2023_44255_MOESM15_ESM.xlsx-Supplementary_Fig_2b-Unnamed_1
Caption: contribution to the total protein intensity is indicated. Source data are provided as a **Source Data**  Source Data

Genes (47): CFD, SERPINF2, KRT18, HSPG2, MAN1A1, SERPINA3, HYOU1, KRT86, LAMB1, LYZ, CTSD, ADGRG6, SPARC, MMP9, A2M, PEPD, VWF, TNXB, VASN, F13A1, CDH1, CDH13, IGFBP4, AFP, FGG, LRG1, SERPINA10, SERPINC1, ECM1, IGFBP2, PCOLCE, GSR, C4BPB, LBP, SOD3, CHL1, UBB, SHBG, C9, CDH5, MUC5B, PFN1, ICAM1, MASP1, KRT8, HSPA5, COL11A2
Column: 41467_2023_44255_MOESM15_ESM.xlsx-Supplementary_Fig_2b-Unnamed_2
Caption: contribution to the total protein intensity is indicated. Source data are provided as a **Source Data**  Source Data

Genes (48): CDH5, CFD, TGFBI, SHBG, MAN1A1, LGALS3BP, CFHR5, KRT8, REG3A, ADGRG6, GAPDH, HSP90AB1, SPARC, F13A1, VASN, CDH1, HYOU1, DBH, PGAM1, ICAM1, APOF, PLEK, KRT86, GSR, TUBB, CHL1, PEPD, CTSD, SERPINA10, FGG, MASP1, BTD, HSPD1, FABP1, SERPINA5, AFP, LBP, CACNA1H, LCP1, ITIH3, VWF, C7, IGFBP4, CDH13, PRDX2, COL11A2, KRT17, ABI3BP
Column: 41467_2023_44255_MOESM15_ESM.xlsx-Supplementary_Fig_2b-Unnamed_3
Caption: contribution to the total protein intensity is indicated. Source data are provided as a **Source Data**  Source Data

Genes (50): BST1, LYVE1, QSOX1, B2M, H2BC12, PLXDC2, GSN, ADIPOQ, CD163, HABP2, CD14, PLA2G7, CFP, APOA4, NPM1, FGA, CFHR1, MBL2, ADARB1, TIMP1, RECK, PGAM1, CASP8, FBLN1, PRG4, THBS4, VCAM1, CD5L, P4HB, LGALS3BP, TF, EFEMP1, ANPEP, CAMP, SERPINA5, ROBO1, C1QC, PLTP, CETP, FUCA2, CFHR3, TMEM198, FCGBP, MAN1A1, CACNA1H, C7, COMP, EEF1A1, CP, DEFA1
Column: 41467_2023_44255_MOESM15_ESM.xlsx-Supplementary_Fig_2b-Unnamed_5
Caption: contribution to the total protein intensity is indicated. Source data are provided as a **Source Data**  Source Data

Genes (81): APOC4, ELANE, F10, F2, CACNA1H, RBP4, MST1, AHSG, QSOX1, APOC2, C4BPA, C6, CPN2, SERPINA5, CFB, MCAM, PLA2G7, ITIH2, ALDOB, TXN, HSP90B1, C1R, THBS1, DBH, PZP, F9, GSN, MBL2, CFP, VCAM1, VTN, FCN3, CA1, CFHR1, MASP2, TF, PON1, APOC3, FN1, LCAT, FCGBP, VSIG4, KLKB1, SAA4, CAMP, HGFAC, CD44, PGLYRP2, GP5, CFHR3, CASP8, NPM1, CFH, DEFA1, TTR, GPT, PLXDC2, APOE, PRG4, C1RL, PPBP, HPR, IGFALS, CETP, FAH, DCXR, IGF2, HABP2, PI16, RECK, CORO1A, PROZ, C8B, TREML1, CD163, F12, HRG, FGB, F13B, APOL1, ADARB1
Column: 41467_2023_44255_MOESM15_ESM.xlsx-Supplementary_Fig_2b-Unnamed_6
Caption: contribution to the total protein intensity is indicated. Source data are provided as a **Source Data**  Source Data

Genes (125): THBS1, ALB, CD163, APOC3, CFHR3, APOC4, SERPINA6, APCS, SERPINF1, NID1, PLG, LYVE1, ITIH2, SERPING1, RBP4, PLA2G7, PZP, APOM, PROS1, IGFBP3, RECK, C4B, C3, CPB2, CP, HPR, A1BG, PA2G4, MASP2, HABP2, LAMP2, ITIH4, ANPEP, C4BPA, ELANE, C4BPB, LPA, A2M, TF, TXN, GSN, CLEC3B, CORO1A, ATRN, APOA1, CFP, CD14, C6, CCDC146, C1S, CPN2, SELL, DEFA1, APOH, FETUB, KLKB1, CA1, APOE, PROZ, CFI, F10, APOA4, SERPINA4, TTR, F12, BCHE, PROC, APOL1, AFM, FBLN1, CFHR2, MPO, IGFALS, AHSG, PLXDC2, TMEM198, CASP8, APOA2, F9, S100A9, PPBP, HBA1, MST1, KNG1, SAA4, ITIH1, LCAT, QSOX1, AGT, VTN, SELENOP, ORM2, CAMP, C5, FCN3, P4HB, MBL2, APOB, ECM1, VCAM1, KRT6A, CRISP3, ACTB, CFHR1, F5, CFB, CETP, C1R, HBB, F11, C1QB, C8B, S100A8, PON1, PGLYRP2, HGFAC, COMP, GC, HRG, CFH, APOC2, CPN1, HPX, F2, SERPINC1
Column: 41467_2023_44255_MOESM15_ESM.xlsx-Supplementary_Fig_2b-Unnamed_7
Caption: contribution to the total protein intensity is indicated. Source data are provided as a **Source Data**  Source Data

Genes (11): CD163, CDH13, CETP, LBP, PLXDC2, CAMP, MASP1, MBL2, HABP2, ADGRG6, VCAM1
Column: 41467_2023_44255_MOESM10_ESM.xlsx-Sheet1-Unnamed_2
Caption: differentially abundant proteins, by comparing the accuracy of each protein in identifying HCC patients, **1**  Supplementary Table 1

Paper: PMC10728065
